Paper: PMC11438594
Source: Rummagene, which extracts columns of genes from supplementary tables. Genes are given as human symbols even where the study used another organism, and not in the table's order.

Column: WJH-16-1258.nxml-Table_1-Gene_s
Genes (17): PHKA1 PYGM ALDOA ENO3 PGAM2 LDHA PGK1 AGL SLC2A2 PFKM GYG1 PYGL GYS2 GBE1 GYS1 GAA PGM1
